Paper: PMC13575931
Gene lists read by software from the paper's tables and supplementary files (Rummagene). Names were converted to human gene symbols, whatever the organism studied; row order is not kept.

Column: v1.xml-Table_1-Gene
Genes (6): AGRN CHAC1 GAPDH GPX4 PTGS2 SLC7A11
